Paper: PMC6544023
Source: Rummagene, which extracts columns of genes from supplementary tables. Genes are given as human symbols even where the study used another organism, and not in the table's order.

Column: NIHMS1522797-supplement-Sup_Table_4.xlsx-Olfactory_bulb-Ligand
Caption: type is highly dependent on the local tissue context of neighboring cells (Figure 4e,f, **Supplementary Table 4**)
Genes (23): ADAM15 CCN2 COL18A1 COL1A1 COL5A3 COL6A2 EDIL3 FBLN1 FBN1 FN1 LGALS3BP NTNG1 PDGFB PLAT PLTP SORBS1 TGFB1 TGFB2 THBS1 THBS2 VEGFA VTN WNT5A

Column: NIHMS1522797-supplement-Sup_Table_4.xlsx-Olfactory_bulb-Receptor
Caption: type is highly dependent on the local tissue context of neighboring cells (Figure 4e,f, **Supplementary Table 4**)
Genes (25): ABCA1 ACVRL1 C5AR1 CD44 CD93 CXCR4 ENG FLT1 FZD7 GPC4 ITGA6 ITGA9 ITGAM ITGB1 ITGB3 ITGB5 LRP1 LRRC4C MCAM ROBO4 S1PR1 SDC2 SDC3 SDC4 TGFBR3

Column: NIHMS1522797-supplement-Sup_Table_4.xlsx-Cortex-Ligand
Caption: type is highly dependent on the local tissue context of neighboring cells (Figure 4e,f, **Supplementary Table 4**)
Genes (23): AMH CCN1 CCN2 DLK1 DLL1 EFNB2 FGF1 FGF5 FN1 LAMC1 LIPH LTF OLFM2 OMG PDGFB RSPO3 RSPO4 SELPLG SEMA5A SERPING1 TG TGFB2 VEGFA

Column: NIHMS1522797-supplement-Sup_Table_4.xlsx-Cortex-Receptor
Caption: type is highly dependent on the local tissue context of neighboring cells (Figure 4e,f, **Supplementary Table 4**)
Genes (24): ACVR1 AMHR2 EPHB4 ESAM FGFR3 FGFR4 FLT4 GPR162 ITGA7 ITGAM ITGB1 ITGB5 LGR6 LINGO1 LPAR1 LRP1 LRP2 NOTCH1 PLXNB3 ROBO2 ROBO4 RTN4R S1PR1 TGFBR1
